Gene lists read by software from the paper's tables and supplementary files (Rummagene). Names were converted to human gene symbols, whatever the organism studied; row order is not kept.

Genes (32): CALCA CCL17 CCL2 CCL20 CCL3 CCL4 CCL5 CCR2 CCR4 CCR5 CCR6 CCR9 CXCL10 CXCL11 CXCL5 CXCL9 CXCR2 CXCR3 FAP GAPDH GATA3 ICAM1 MMP2 MMP3 MMP9 MUC2 OSM OSMR PDPN SELE TBX21 TJP1
Column: 41419_2020_2470_MOESM1_ESM.doc-0-Gene
Caption: (Foster city, CA, USA). The primers for PCR amplification were listed in Supplementary Table **S1**  Supplementary information

Paper: PMC7181765
